Paper: PMC4838338
Source: Rummagene, which extracts columns of genes from supplementary tables. Genes are given as human symbols even where the study used another organism, and not in the table's order.

Column: supp_gkv1353_nar-01779-x-2015-File003.xlsx-45890-Beads_pull_down_for_MS-pr-Gene_Symbol; supp_gkv1353_nar-01779-x-2015-File003.xlsx-found_both_in_beads-RoR-Gene_Symbol
Caption: SUPPLEMENTARY DATA
Genes (833): KPNA2, KTN1, SLC25A6, COX5A, LMNA, TKT, VDAC2, TMTC3, UQCRB, RAB21, GNAI1, PRKCSH, LRRC59, HAT1, PPIB, HSPA1A, ATP5F1B, MBOAT7, FARSA, CBR1, KIF14, RAB6C, SFPQ, SLC25A3, EMD, HMOX2, CYB5R1, PPP6R1, ERLIN2, RAB5C, LYZ, PSMD8, PTPRF, RPL18, GOLT1B, FAM162A, COX4I1, PSMC1, YME1L1, HNRNPH1, DSTN, PSMD14, ATP2A2, MRPL4, TFRC, PDIA6, RELCH, ATP1B1, HADHA, RPL31, TUBB4A, CNOT1, SND1, CORO1B, HSPA8, CAPZA1, TUBB, DNAJA1, NDUFA13, PSME3, PARK7, HPRT1, EIF2B2, NDUFA5, BAG3, YWHAH, CLTC, ARHGDIA, PDIA4, NCLN, MATR3, RAB25, COX5B, PHB2, EIF3G, RPS23, PGAM1, ATP5MG, PUF60, CNOT7, EIF3C, MCU, DDX6, NDUFB4, GGCT, TUBB1, FBP1, RARS1, CSNK2A1, SHCBP1, MT-ND1, HSP90AB1, SCARB1, SAMM50, ALDOC, EFTUD2, EEF1D, NNT, PIP, RPS6KA4, DARS1, CYB5R3, GDI2, ZC3HAV1, SNRNP200, H4C1, TUFM, RAP2B, RAB14, C8orf33, TUSC3, DYNC1H1, PSMD11, RAB7A, CCT3, NDUFB11, SCAMP1, PCNA, EPB41L5, HSPA2, SPCS3, SLC25A4, NPM1, RPS24, CSE1L, ISOC1, HYOU1, RAN, GAPDH, MAN1A2, RPS14, CCT7, PSMB5, SLC1A5, CLU, PABPC1, HSPE1, OGDH, CCT6A, ERMP1, RPL22, PRPF19, RPL10, EEF1A1, H2BC3, ACR, SCARB2, EIF2AK2, DERL1, ACTN1, ADRM1, TMEM205, TOP1, MGST2, H3-4, VDAC3, RABL3, SYNCRIP, RPLP0, CTNNA1, CD2AP, SERPINH1, BCL2, GOLIM4, C1QBP, PSMC4, RAB5B, TPM3, BCCIP, RPL14, ATL2, PSMB4, SRP54, PSMD3, CFL1, ILF3, DYSF, HSPA6, BAX, RPS17, GOT1, PRDX2, CCT6B, NCAPG, RPL17, AGK, CACYBP, MRPL37, VARS1, RALA, TUBB4B, LMNB1, DLST, PHB1, HNRNPF, VAPA, NPEPPS, HSPD1, RPL12, HSP90AA1, RPS15A, DCTN2, RPS18, EIF2B5, PSPC1, RCN2, UBR5, PFN1, PPIA, LARS1, MRPS22, MON2, PEBP1, NSF, DNAJC13, ARCN1, PRDX6, EMC8, RPL8, DLAT, MAP4, SCD, SLC2A1, YWHAZ, CDC42, HNRNPDL, TAGLN2, YBX3, CLIC1, SLC5A6, MRPL48, NDUFV1, RPS11, MYH11, YWHAE, XPO7, GRWD1, ARL11, AARS1, RFC4, GLG1, RPS25, SET, RPL3, VCP, NUDC, UBL3, VAPB, DDOST, DHX15, EXOSC6, CDSN, RAP2C, PTBP1, BAG6, ATP1A1, ACAD9, RPS3, MRPL1, FAM120A, AIMP2, ATP2A1, TMEM165, RPL7A, ACSL3, CUX1, PRDX4, FEN1, NUCLEOLIN, RPL30, SRPRB, FLNA, RAP2A, TRIM23, ILF2, SF3B2, CAT, PGD, CYC1, PSMB1, MRPL49, NDUFS3, BSG, HNRNPAB, DHCR24, BDH1, APRT, LUC7L2, CAPRIN1, PSMD12, CPT1A, FLOT1, GEMIN5, SSR3, RPL13, EWSR1, BCAP31, RPL27A, YWHAQ, EIF3B, PTPN1, ANXA2, RHOA, CIT, RDH11, EIF6, AHCY, ATP5F1D, SPTLC2, HNRNPD, TIMM50, UQCRFS1, DDX3X, MT-CO2, BLMH, ACAA1, DECR1, USP14, NDUFS1, IARS1, PSMA3, SLC25A10, XXYLT1, TRIM28, PIK3CD, CANX, ASB6, PFN2, MCCC2, EEF1G, CALR, MYL6B, IPO9, PRDX3, RACK1, SLC25A13, NDUFS4, NUP210, RFC1, PCCA, RUVBL1, TMX1, DDX1, CPNE2, DIABLO, TUBG1, TMED9, RPL35A, IQGAP3, EIF3I, MPDU1, RPL34, GNB1, RACGAP1, EEF1B2, DHPS, SPINT2, DAP3, ASS1, RPL27, ATP5PD, RAB1A, SF3A1, SMC4, LMAN2, CLDN3, GNAI2, GOT2, NDUFS8, RPL29, SCAMP3, EEF1A2, RPL4, COX7A2, ITGAV, ELAVL1, PSMB3, ATIC, ACTA2, ACLY, ACTB, PGRMC2, MCM6, ENO1, HSPA1L, TUBA1C, MAVS, ATP2B1, TUBA1B, UBTF, G3BP1, UBE2N, CAND1, SPTLC1, CMTM6, FASN, NDUFA10, RANBP1, EXOSC10, KARS1, KIF23, COPA, SYNGR2, RPL21, PSMB6, DHCR7, MYOF, ECHS1, RAB3B, PGM2, RNH1, TCP1, ARF6, UQCRC2, RAB2A, PRDX5, AHSA1, RPS16, RPL7, DPM3, P4HB, RAD50, NCEH1, CEPT1, ASNS, PAICS, FBXO6, RPS10, STT3A, CDK5RAP3, MRPL23, RBM17, CCT5, HACD3, OCIAD1, UBA52, SLC25A1, SNRPE, ACACB, KIF20A, GPI, SRRM2, NUP62, ALDH3A2, DYNC1LI2, GET3, PRSS1, ACACA, GET4, SEC22B, EPRS1, SGPL1, CAPZB, MT-ND5, RPL23A, STAU1, PSMD6, L2HGDH, LARP4B, UQCRC1, DNAJC9, DNAJA2, RPS20, SCFD1, PSMA1, BCAS2, TMED5, NHERF1, ACTR1A, MRPL28, ST13, ESYT1, FUS, SLC27A3, PRPF31, STT3B, COX6C, ETFA, FAM20B, TXN, ECH1, PRKDC, SSBP1, MDH1, RPS4X, PRSS3, NME1, ATP5PB, RECQL5, FKBP4, RPS2, TOR1AIP1, RPL28, UNC45A, CCDC102B, PURA, SPCS2, PRDX1, HBA1, MRPL50, RPL5, MAGT1, PDCD6IP, RAB33B, PSMD1, NASP, POR, PCBP1, EDC4, GATD3, SURF4, HSPB1, ARF4, VDAC1, APMAP, DRG1, MOGS, RPL11, PRKRA, FKBP8, HNRNPA2B1, PDIA3, SNRPD2, NDUFV2, PKM, RBMX, HEATR6, G6PD, ARF1, ATP5F1A, COPE, SLC7A5, IDH2, FREM2, DDX17, NDUFA7, COPB2, MYO1C, MTDH, CCDC22, PPIAL4A, GLT8D1, RAP1A, SEC61A1, CSRP1, TMEM43, EIF4A1, DCPH1, HACD2, HMGB2, MT-ATP6, ITGB1, SFXN1, IMPDH2, PALS1, ERGIC1, CNOT2, COG7, TPM1, PPM1G, RPN2, TMUB1, EPPK1, CCT4, EIF3A, LAMTOR1, XRCC6, TUBB6, AP2A1, H2AC4, ST14, AHNAK, NDUFB9, CHLSN, EXD2, S100A14, ATP5F1C, ATP5MF, SQLE, CAD, UBA1, EEF2, SOD1, LAMP1, HSP90B1, CCAR2, POLR2E, EXOC4, HNRNPR, MRPL39, HM13, DHX9, MRPL2, GANAB, SF3B3, XPO5, STOML2, PCBP2, RAB13, RBM4, UBE2K, ABCD1, TUBB3, PSMA5, ECPAS, TMEM109, RPL15, LDHA, MRPS27, MRPL19, AKAP1, HNRNPM, EFHD2, PRMT1, IMMT, MECR, COG5, TXNL1, AFG3L2, SLC38A1, MRPL40, HRAS, GDPD3, TNPO3, EIF2S1, RPL9, MMGT1, RAP1B, GMPS, PSMA2, CCT8, NOMO1, POLR2C, PC, ATP1B3, PSMA8, TARDBP, TOR1AIP2, XRCC5, RPL24, HNRNPK, MCCC1, GCN1, TBCB, RPS13, AIFM1, RAB10, DPM1, PGAM5, TIMM23B, RPL13A, RPN1, PSMD2, TEF, CSDE1, HSPA9, BPNT2, PSMA6, MYH9, HADHB, EMC2, LMAN1, AIP, UBAP2L, PSMC3, ARL1, SFXN3, CTTN, TM9SF3, TUBB2A, HSPH1, ATAD3A, TMED3, CSNK2B, CKMT1A, CHCHD3, XPNPEP3, PSMC2, SSR1, PPA2, BPIFA1, SDC4, NDUFA9, GAPDHS, TPI1, ALYREF, DYNC1LI1, H1-5, SLC3A2, SLC25A5, EEF1E1, RAB11A, ETFB, MLEC, PCK2, FLNB, PPP2R1A, H2AC1, RPS27L, TUBA1A, SF3B1, RPL6, ALDOA, RPLP2, LRPPRC, HSPA5, TOMM40, XPOT, RAB3D, EPCAM, RPS6, COPB1, TPR, PTAR1, PSMC5, TMPO, FAF2, TMED10, HSD17B4, ERP29, PHGDH, UBE2L3, HNRNPA1, BANF1, RAB8A, PAM16, SLC75A1, H1-2, KPNB1, SMC2, LARP1, CCT2, SEC16A, IQGAP1, RPS3A, CERS2, PCYOX1, H1-1, ELOVL1, FAM184B, CEP55, MCM7, SLC38A2, YBX1, STIP1, MAL2, CA12, NDUFA12, MRPL12, RPL10A, RPS8, DHX36, SYPL1, PGK1, USP5, MYO5C, ACTN4, RPL26L1, GPHRA, PRXL2A, ATP5PO, EIF3F, TRAP1, CLPTM1L, RPL18A, DDB1, RAB5A, RPS26, STOM, AZGP1, COG1, CD276, NAP1L1, YWHAB, TOMM22, PTPN2, RAB1B, MRPL58, RPS7, MDH2, EIF4G1, SSR4, GART, GPD2, EIF5A, SSB, SKP1, DYNC1I2, RAB6A, MTHFD1, PTRH2, AP2B1, TBR1, ERLIN1, SERBP1, RPS19, RPSA, MRPL13, HNRNPU, CDC37, MAT2A, ATL3, NDUFB10, RAB11B, COPG1, RPL23, HSPA4, DLD, AIMP1, TRIM26, SRSF3, M6PR, IPO7, PRPF8, SF3B4, OTOA, RUVBL2, RPS9, STK3, PSMC6, RAB18, HNRNPA1L2, SPTAN1, HPF1, LARP4, TRAM1, CKAP4, PCCB, MTCH2, TECR, NACA, VTN, RPL19

Column: supp_gkv1353_nar-01779-x-2015-File003.xlsx-45890-Beads_pull_down_for_MS-pr-Gene_Symbol_1; supp_gkv1353_nar-01779-x-2015-File003.xlsx-found_both_in_beads-RoR-Gene_Symbol_1
Caption: SUPPLEMENTARY DATA
Genes (1156): XRN2, TUBB4B, PKP3, U2SURP, PUS7, RARS1, RPLP0, AARS1, BAG3, KIF23, YBX2, IQGAP3, FXR1, RPL17, VDAC2, UTP15, ZNF24, RPS3A, PRSS1, DDX17, HNRNPLL, CPSF3, GON4L, SSBP1, RAB8B, PURA, DHX40, EIF4B, ATP2B1, PRPF19, NSF, CRNKL1, RCC2, UQCRC1, RPL19, KARS1, RBBP4, EIF3B, DHCR7, MYH9, NELFA, TUBB4A, DLG5, SNRNP70, EMC2, PRPF31, ZNF574, GNL3L, MCM7, ACSL3, AIFM1, MAN1A2, ISG20L2, CD2AP, CSNK1D, COPG1, YBX3, IMPDH2, CDK5RAP3, GNB1, ADAR, CSNK2B, XAB2, LAP3, EPB41L4B, HSPA8, GTF3C4, USP7, MRPL23, TRPM4, RPL36A, SSR4, TOP3B, APMAP, EPPK1, UBE2L3, XPO5, PSMC2, CELF1, ISY1, U2AF1, PSMD3, PDIA6, RPL8, EXOC4, PIP5K1A, AGO3, EZR, MYH11, NUMB, NUMA1, PPIA, HSP90AB1, TIA1, MSI1, DHX36, ZNF385A, EEF1D, RPS15, PLK1, UTP14A, PIK3C2A, CCT2, DARS1, ARL6IP5, DHX29, WDR82, NHP2, DDX3X, RPL10A, GPD2, ARMC10, SNRNP200, MIDEAS, MRM1, ENO1, IPO7, DNAJA3, ESD, NACA, KLHL12, VPS45, PSMA3, ZCCHC8, GALNT3, NDUFA9, AP2A1, PATL1, SLC1A5, CKMT1A, RAB5C, FEN1, CPSF7, SF3B6, ZBTB21, MRPL40, XPO1, PRRC2C, OTUD4, RPL24, GATA3, PHF5A, TMTC3, TUBB3, GAPDHS, TUBB, SETX, EXD2, RAP1B, IMMT, NUP210, SNW1, BLM, GEMIN5, LSM3, CCT5, RING1, HOOK2, PRRC2B, DAZAP1, BAG6, CBX4, RPLP1, CKAP4, PCCB, MYOF, RPS27L, CCT6A, MRPL24, PPP1R12A, DGCR8, CDC42, LSM14B, GADD45GIP1, PCBP2, KDM1A, CIT, SAP18, DYNC1H1, ZFR, TRIM28, HADHA, PDIA3, SRSF1, RUVBL1, CCT4, HNRNPUL2, SSB, LMNA, EEF2, TOMM20, MYBBP1A, WWP2, RNH1, SRRT, CPSF1, PCCA, GPATCH1, ITGB1, PSMB3, HNRNPA1L2, ZNF414, TECR, RPL35A, SGPL1, PCMT1, PRRC2A, DDX20, PRMT1, RPS24, MRPS31, SNRPE, UBAP2L, DDOST, LSM14A, GOLGA2, IMP3, FKBP4, NSUN2, HSPA1A, XRCC6, RAVER1, RAB1A, ELP1, H2AC1, CIRBP, EMD, COL18A1, LRRC59, GCN1, AFG3L2, VDAC3, PTCD3, SRSF3, EDC3, TNRC6A, MCCC1, PRKDC, MAP7, LEMD2, MRPL1, PIGK, GNAI3, GTF3C3, CHTF8, SART3, MTHFD1, SMC2, THRAP3, HBA1, ACTB, RPL7, RAD23B, RPS20, RPL18A, CAPZA1, ATXN2L, EIF2S2, TOP2A, CCNK, RPS13, SLC25A13, FKBP11, SRBD1, PAWR, PSMB1, KPNA4, EIF5, U2AF2, RBMX, SRSF9, RRP12, NDUFV2, SRPRB, AKAP8, CDK11A, GNAI1, TRMT112, ZKSCAN1, R3HDM1, VCP, H4C1, PLEKHA7, PCBP1, P4HB, PSMC6, EFTUD2, SEC22B, MYO5C, DDX5, RPS25, COA3, CDK9, IPO5, RAB21, MRPL22, PLEC, POLR3E, SPR, REPIN1, TSPYL5, TOMM40, RACK1, GPHRA, MRPL28, PARP1, CYB5R3, FAM120A, RORC, KPNA2, ARHGEF2, GET3, NCOA3, ATAD3B, LSM12, IGF2BP3, RBM17, NPM1, DHX57, LONP1, ACTN4, ANKRD17, ZNFX1, IGSF3, CAPZB, PUF60, CSDE1, SF3A3, USP10, PKM, SLC3A2, RALY, HSPA6, FXR2, HUWE1, HNRNPL, SNRPA1, RBM4, DDX28, NXF1, TRIM56, SPICE1, ZNF207, SCRIB, RPL13, ALKBH5, MEPCE, CTNND2, GDI1, TMA16, MPHOSPH10, POLR2H, PSMA2, MSI2, CEP55, UQCRC2, STRAP, ANKHD1, ZBTB10, NDUFS1, H2AC4, NPEPPS, PTCD1, UBR4, TMED10, UPF2, AHSA1, CALR, MEST, STEEP1, RBM3, SNRNP35, UPF1, HSPE1, ARPC2, MARK2, EIF4G1, PAK4, AURKB, DBN1, RAB2A, SLIRP, RAP1A, RRP1, MYO1A, MRPL4, PTRH2, DCPH1, FASN, ILF2, TMEM43, TARBP2, RPL14, TMEM126A, RBM47, SLC5A6, KIF14, ITGAV, NSUN5, DCP2, EIF4E2, NRAS, IFIT5, DNAJB6, RAB5A, RUVBL2, SAMD4B, SUB1, RPL27, HSPD1, RPL10L, SLC25A5, GIGYF2, UBA1, CCT3, RTCB, PPP1CA, ATP5MF, POP1, EDC4, EEF1A1, YTHDF2, NDUFS3, THAP11, ATP5MG, RBM14, LUC7L2, RFC5, GTF3C2, SRRM2, CDCA8, PLCH1, CCDC22, LENG9, FAM120C, H1-1, SLC25A1, RBM5, AP2A2, SDHA, H2BC3, SF3B2, SNRPD3, COX6C, DERL1, RAB33B, STT3A, PGK1, ALDOC, RPS17, RBMXL1, POLR2E, PRSS3, RPL29, KIF2A, MAVS, SNRPF, TUBB1, YWHAG, PIGU, MDH2, ALYREF, AIMP2, PDCD6IP, PA2G4, TBR1, CPT1A, PHC3, DDX41, ATL3, BCAS2, RBM39, SMG7, MAT2A, LARP1B, HNRNPH3, CDC73, TFG, TMED9, PRP4K, HELZ, TPI1, NUDT21, YWHAB, SIN3A, GTPBP4, RPS10, SLC2A1, RPL12, CPSF6, DCAF7, ATP5F1B, B3GALT6, HSD17B4, TUBA1A, IARS1, HNRNPK, EIF3A, EIF5A, UPF3B, TLN1, POLR3D, CC2D1A, RPL35, RPS16, STAU2, PPP2R1A, POLR2A, PABPC4L, SPTAN1, PSMC3, GTF3C1, EEF1A2, IBTK, RPS7, RBM10, SRPK2, MTDH, NONO, DPM1, MCCC2, DIDO1, SF3B1, EIF2S3B, RPS9, PKP4, VAPA, ZC3H7B, MYL6B, PSMA5, INTS3, SMN1, EPB41L5, GEMIN2, DCP1B, MRPS7, GTF3C6, IQGAP1, PHB1, HEATR6, DECR2, HNRNPA3, CFL1, RCOR1, TRIM26, RAB6C, EIF4G2, RPS4X, AQR, RPL5, MYO1C, GEMIN8, MRPS22, SNRPD2, RAB11A, CAPRIN1, FLNB, MFAP1, GEMIN4, HNRNPA1, HSPA1L, ZCCHC3, SPATS2, ANGEL2, AGK, SYNCRIP, TJP1, RCN2, SRSF11, NME1, RFC1, EIF4A1, BOP1, ANXA2, SQSTM1, TMPO, FMR1, YME1L1, PABPC4, IDH2, CAMSAP3, MSH2, MRPS30, RPL15, STAU1, PFN1, RHOA, SUGP1, EIF3D, PTBP1, EEF1G, SCAF8, YLPM1, RAB1B, APRT, PSMD2, EIF3F, RPL31, WDR6, TAOK2, SPCS3, SAFB, SPTLC1, RPS5, LARP4B, RPN1, CANX, PSMD1, RAB18, MLEC, YTHDF3, SF3A1, COMT, NUP50, RPL11, RPS19, RO60, HNRNPH1, ATAD3A, RFC2, SCAMP3, ACTA2, ELAVL1, VTN, ESRP2, CSNK2A1, TSN, KIF2C, RBM45, SAP30BP, CTNNA1, PLCD3, ESRP1, ATP5F1A, HACD3, ATL2, MRPS27, MRPS23, ZNF407, MOGS, ERLIN2, MBNL1, MRPL2, SLC25A11, MPLKIP, BANF1, HNRNPD, UBE2N, WDR33, ASS1, TUBAL3, RNMT, RRP15, DNAJB12, METTL16, PURB, HRAS, CSNK1A1, FIP1L1, RPS23, RBMS1, POLR3A, MSH6, GTF2I, CUL1, TCP1, GRSF1, SFPQ, TMEM109, EIF2AK2, POLR1C, MEX3A, POLR2C, COPA, PSMC4, CSTF3, RPSA, LSM2, DNAJA1, TM9SF4, MOV10, RPL38, AHNAK, EIF4A3, DNAJB14, RAB6A, G6PD, TSLIG3A, COX5A, SEC61A1, GNL3, NUFIP2, SLC25A10, RPS12, CSRP1, NUCLEOLIN, SLC25A4, SEC11A, SAR1A, ERLIN1, EIF2S1, EIF4G3, SNRPC, OR5I1, TOX4, ZNF281, ATP1A1, RPL36AL, RC3H1, ZNF217, MGST2, PRKRA, MAGT1, DIMT1, SYMPK, EPCAM, MTPAP, ADARB1, POP7, PHB2, UBA52, SUGP2, PATZ1, SERBP1, ARCN1, HNRNPR, DNAJA2, MVB12A, KHDRBS1, MAP7D1, LIG3, NF1, RAP2A, KHSRP, CCDC47, ILF3, DBR1, HADHB, MBD4, HDAC1, RPL37A, TRAF4, CNP, PGAM1, PNO1, SLC7A5, NOP16, TAF15, FLOT1, ZC3H15, TFRC, EIF4E, HACL2, LARP4, CHERP, TUFM, ACLY, SFXN3, RAB5B, PSMD11, LARP1, HNRNPA2B1, ZC3H7A, NUP42, RPS26, ASCC2, NHERF1, HNRNPM, PC, ARHGAP1, SFXN1, EXOSC2, PRDX1, MARK1, EIF3I, AP1B1, AP2M1, PPP1R10, SACK1H, RNPS1, C1QBP, POLRMT, ALDH4A1, TKT, PHGDH, SF3A2, AKAP1, ALDOA, POR, PMPCB, L2HGDH, EEIG2, RPP30, PTPMT1, ASCC1, YWHAZ, HNRNPH2, SP1, DRG1, RPS2, LMNB1, PPIE, CD276, AAR2, POLR2B, PNPLA6, GART, POLR3C, TMCO1, NFIC, PRPF4, ZNF598, RPL22, NKRF, FUS, CPSF2, CCDC9, SLC25A6, OGDH, NAP1L1, EIF6, RPS15A, AP2B1, GPATCH8, PABPN1, SRRM1, SUPT16H, HNRNPC, STT3B, SCARB1, MRPL39, ARF4, AURKA, CAMK2G, DHX35, RPS11, NUP93, G3BP1, PGAM5, CCAR2, HNRNPUL1, HSPB1, XPOT, HM13, BUB3, TSGA10IP, CDC37, NAT10, TRA2B, NOA1, KTN1, RPS8, PRPF8, CSE1L, PRPF3, GPI, NUFIP1, PWP2, DDX21, KPNA3, TIMM44, DCP1A, FUBP3, MRPL9, MARK3, CORO1B, RAB14, PSMD14, SMU1, FOXRED1, TSLIG3B, ARF1, SACK1B, DDX46, GRWD1, DICER1, BCCIP, TFAM, ASF1B, SPATS1, ACACA, GAPDH, MATR3, RPS14, PPIB, MRPS10, UBTF, RAB10, TEFM, NOB1, SF3B4, TRAP1, SNRPD1, SMC4, NOP53, DDX6, RPL9, SNRPA, NDUFB3, FTSJ3, ACTBL2, DLST, TUBB6, HNRNPCL1, SPCS2, RBM4B, MRPS18B, TRMT6, SECISBP2L, POT1, ACTR1A, PTDSS1, SLC25A3, LSG1, RPP25, EIF3L, FBP1, PCNA, AGO1, TUSC3, SF3B3, HNRNPU, POLR3B, HLTF, CAND1, DHX9, PHAX, PRMT5, CCAR1, RBM8A, ARHGEF4, H2BC1, EXOSC9, CERS2, PREB, ARL6IP4, ERGIC2, RPL7A, PUM2, PSMD12, MARF1, STRBP, SNRPB, KIF4A, VAPB, XRCC5, IGF2BP2, RBM33, TOR1AIP1, RPL23A, SSRP1, MTREX, EWSR1, PKP2, SCD, RPL23, EIF4ENIF1, PCYT1A, CCT8, CNOT12, SND1, GLG1, SYNGR2, EIF3G, SPOUT1, RPL3, SRP72, ATP5F1C, ESYT1, GSK3B, CPNE2, HSP90B1, CWF19L1, DAP3, FLNA, AKAP8L, ISOC1, RPL18, FAM91A1, RPL26, NIFK, PRAME, NCBP1, PRXL2A, CDK12, LTBP1, PTBP2, SSR1, MTCL2, DDB1, KIFC1, STK3, SMCO2, TBC1D30, FAAH, FUBP1, SHCBP1, TOP1, G3BP2, TMEM33, TAGLN2, HNRNPF, MT-CO2, ITGB5, NCAPG2, FBXO11, POLR2I, HNRNPAB, HSPA5, DHX30, PTBP3, CLIC1, ATIC, CLTC, PLRG1, TARDBP, HSPH1, GTF3C5, HSPA2, RAB8A, STOML2, TIMM50, RAN, MAGOHB, RPS29, ATP2A1, ECPAS, LAMB1, VRK2, HNRNPA0, BRIP1, RAB35, NELFCD, PSPC1, SYPL1, PRC1, DSTN, TRMT61A, CASC3, PSMB6, TMX1, TRIM23, RPL30, FBL, RALA, MICU2, TIMM23B, E4F1, RFC4, AGO2, ATP1B3, CSNK1A1L, ATP2A2, RPL27A, CDKN2AIP, RECQL4, PABPC1, NUSAP1, VDAC1, ZFC3H1, RBM27, RPS18, XRN1, RAB3D, TBL2, UTP3, LARS1, CUL3, LENG8, MGST1, POLR3F, LMAN2, WDR36, POLR3H, RPN2, ENTR1, HSP90AA1, APIP, SART1, TDRD3, SEMA3C, YWHAQ, TUBA1B, RIOK2, CCT7, MAP4, SKP1, CAD, TIAL1, ARL1, RPP25L, ATXN2, MORF4L2, EPRS1, RPS3, RPS6, CTTN, PSMA8, CPT2, TRIM25, DHX15, CDC5L, RPL6, RAB7A, ACACB, ZC3HAV1, SEC16A, RPL28, KPNB1, GNAS, ANLN, PUM1, FKBP8, RPL26L1, CAMK2A, AVEN, GDI2, MBOAT7, CUX1, HSPA9, TUBB2A, RAP2C, RAB3A, DLD, KIF20A, MRPL11, SNRPB2, TXN, RPA1, UBAP2, NUP153, OTUD5, HDLBP, MTCH2, PAM16, ZNHIT6, SF1, IGF2BP1, EIF3C, ELP3, DHX37, DDX1, YBX1, LRPPRC, ETFA, VARS1, C1orf167, PRDX2, MRPS9, ARF6, CAT, RPL10, CARM1, HNRNPDL, RACGAP1, RTRAF

Column: supp_gkv1353_nar-01779-x-2015-File003.xlsx-45890-Beads_pull_down_for_MS-pr-Unnamed_13; supp_gkv1353_nar-01779-x-2015-File003.xlsx-found_both_in_beads-RoR-protein_found_in_both_pull_down; supp_gkv1353_nar-01779-x-2015-File003.xlsx-Enrichment-Gene_Symbol; supp_gkv1353_nar-01779-x-2015-File003.xlsx-Enrichment-Gene_Symbol_1
Caption: SUPPLEMENTARY DATA
Genes (565): ERLIN1, SLC1A5, PPIA, OGDH, AIMP2, PDCD6IP, HRAS, XPOT, TUBA1A, NPM1, HSPH1, GRWD1, DAP3, TCP1, HSPA1L, RPL23, TIMM23B, SEC22B, ENO1, GPD2, VTN, EXOC4, RBM4, TKT, SLC25A4, XRCC5, PRMT1, SF3A1, TRIM26, CAND1, PUF60, PDIA6, RPL17, HSD17B4, CCDC22, RPS20, RPS2, PRKDC, RPS6, MBOAT7, IMPDH2, PSMA3, SMC4, NME1, RUVBL1, EEF1A2, L2HGDH, DRG1, TARDBP, RFC4, RAB5B, ILF3, AIFM1, RPS10, RPL29, NAP1L1, COPG1, PPP2R1A, ATP5F1B, SCAMP3, MDH2, RNH1, YBX1, GDI2, SRSF3, DDX3X, EPPK1, CDC37, ATP5MG, RAB2A, CAT, RPS17, HACD3, DNAJA2, STOML2, TUBB2A, HNRNPM, GART, YME1L1, VDAC2, TRIM23, EIF2S1, HSP90AB1, ACTB, CCAR2, ITGAV, TUBB1, STAU1, RPS16, PABPC1, PRDX1, VARS1, PSMA2, PGAM1, C1QBP, SPTAN1, HNRNPU, RPS7, TPI1, PSMC4, VAPA, KPNA2, H1-1, RPS14, RPL12, ESYT1, H2BC3, ATP5F1A, ARL1, PSMB3, PCCA, SSBP1, RFC1, ACACB, GNB1, UQCRC1, RAB8A, TAGLN2, IARS1, RPN2, EEF1G, PRKRA, PSMC3, CYB5R3, MTDH, RPL9, NDUFV2, HSP90B1, ATL2, COX5A, RAP1A, HNRNPF, CUX1, HM13, DDX6, PRPF8, RPS24, PRSS3, EPRS1, YWHAQ, ASS1, MTHFD1, RHOA, AGK, ERLIN2, EIF3F, MRPL40, CSE1L, CANX, RPS9, SLC25A5, ELAVL1, SYNGR2, LRRC59, RPL24, NUCLEOLIN, MRPL1, ARCN1, TUBB3, RPL19, RPL35A, PSMD2, MAP4, FBP1, AP2B1, RPL7, TUBB4B, PSMB6, CSRP1, ALDOA, ETFA, CEP55, PSMA8, LRPPRC, LARS1, RAN, SEC16A, ATP1A1, AHSA1, SERBP1, MRPL2, RPL30, UBE2N, EWSR1, H4C1, TMEM43, SND1, CCT4, PPIB, NUP210, HSPA8, PRDX2, PHB1, RBMX, IQGAP1, RPL5, ARF4, CSDE1, PFN1, DCPH1, ALYREF, CTNNA1, PURA, RPLP0, ACSL3, RPN1, HADHB, TRIM28, HBA1, ITGB1, HNRNPK, NDUFS3, MAT2A, RALA, RPS25, SLC5A6, EIF3C, SMC2, RUVBL2, KPNB1, RPL23A, DHCR7, CAD, TUBB, CLTC, RPL27A, RPSA, G6PD, CAPZA1, COPA, RPL14, ARF1, VDAC1, KIF14, ATP5MF, ATP2A2, KTN1, EIF3A, RAP2C, CAPZB, SLC2A1, HSPA5, TUBA1B, PAM16, EIF3B, TMTC3, STK3, SNRNP200, SLC25A6, RPS26, ATIC, RACGAP1, RPS3A, BANF1, PCBP1, TUFM, RPS27L, KARS1, CD2AP, LARP1, RPS23, EXD2, PSMC6, POLR2C, RPS18, RPL13, EIF4G1, RAB14, GLG1, YWHAZ, PSMC2, EIF5A, RBM17, RAB18, VDAC3, RPL10, LARP4, TFRC, PCBP2, EEF1A1, RPL18A, CORO1B, HSPB1, CSNK2B, MRPL39, TUSC3, MT-CO2, UBA1, MCCC2, SF3B1, STT3B, CIT, SHCBP1, AFG3L2, CDK5RAP3, PSMA5, SYNCRIP, SFXN1, DPM1, MRPS22, SPTLC1, NACA, HSPA9, YWHAB, SNRPD2, SEC61A1, EMD, GAPDH, RCN2, SCARB1, COX6C, MYH11, GCN1, SLC25A13, SLC25A10, TOR1AIP1, MLEC, FAM120A, ACTN4, ACLY, PRSS1, RPS13, RPS8, STT3A, RPL6, MRPS27, CALR, HNRNPDL, AARS1, CSNK2A1, EIF2AK2, HSPE1, UBAP2L, CERS2, RAB10, HNRNPA2B1, TIMM50, CKMT1A, HNRNPR, CLIC1, ZC3HAV1, IQGAP3, ACACA, EIF3I, KIF20A, GEMIN5, NDUFS1, RAB5C, PRPF31, TMED10, HNRNPAB, SYPL1, CD276, TOP1, SSR4, DDOST, SLC25A1, ILF2, GAPDHS, RAP1B, HSPA2, RAB1A, HSPD1, LARP4B, GET3, EFTUD2, EIF4A1, MATR3, CPT1A, SPCS2, UBTF, TBR1, TUBB6, PSPC1, POLR2E, PSMD3, TMED9, EEF1D, CAPRIN1, HSPA6, HSPA1A, P4HB, MAVS, MCCC1, MYH9, MRPL23, SKP1, CFL1, BAG6, PGAM5, TXN, MYO1C, PRPF19, DARS1, GPI, VAPB, APMAP, TRAP1, SCD, CCT7, H2AC1, FLNA, SSB, BCAS2, MTCH2, RPS11, BAG3, DDB1, HSP90AA1, XRCC6, LMNA, DHX15, PSMD14, CPNE2, EPCAM, ECPAS, CCT6A, SGPL1, SFPQ, RPL26L1, APRT, RACK1, FKBP4, PSMD11, ATL3, IDH2, VCP, SF3B2, RARS1, RAB1B, G3BP1, PSMD1, SNRPE, CCT3, MAN1A2, RPS19, RPL10A, EDC4, SLC7A5, CCT2, POR, PRXL2A, UBA52, ARF6, SFXN3, KIF23, HADHA, DHX36, LUC7L2, ATP2A1, DERL1, LMAN2, HNRNPH1, AHNAK, TMEM109, DLST, HEATR6, CKAP4, PKM, SF3B3, PSMD12, DYNC1H1, NDUFA9, ANXA2, ACTR1A, RPS15A, TECR, SLC25A3, RPL7A, PDIA3, CCT8, PTRH2, RAB7A, TMPO, AP2A1, PGK1, MRPL4, EMC2, AKAP1, RAB5A, FLOT1, DDX17, MAGT1, CCT5, RPL11, TMX1, MYOF, YBX3, RPL28, HNRNPA1, SLC3A2, RAB33B, DLD, FLNB, FASN, PHB2, RAB3D, SPCS3, RAB6C, FKBP8, EIF6, HNRNPD, HNRNPA1L2, DDX1, RPL8, RPS3, DHX9, RAB6A, NSF, GPHRA, PCNA, SF3B4, XPO5, H2AC4, RPL18, ATAD3A, MYL6B, BCCIP, UBE2L3, GNAI1, ACTA2, RPL31, LMNB1, SRRM2, ISOC1, PTBP1, IMMT, EPB41L5, RPS4X, MGST2, MOGS, RPL3, UQCRC2, MYO5C, ATP5F1C, NHERF1, PHGDH, RPL27, ALDOC, SRPRB, RAB21, CTTN, IPO7, RPL15, TOMM40, PCCB, DSTN, PC, SSR1, PSMB1, ATP2B1, MRPL28, RAP2A, NPEPPS, EIF3G, EEF2, TUBB4A, FUS, ATP1B3, MCM7, RAB11A, CDC42, RPL22, DNAJA1, FEN1
